Source: Rummagene, which extracts columns of genes from supplementary tables. Genes are given as human symbols even where the study used another organism, and not in the table's order.

Genes (5): CCDC80, OPTN, TPM4, SUV39H2, STOM
Column: 13148_2018_562_MOESM2_ESM.docx-0-Gene
Caption: green fluorescence, and the results were analyzed by means of the comparative Ct method (**2**)  Table S2. Primers used in the qRT-PCR assay. (DOCX 13 kb)

Paper: PMC6198372
